Paper: PMC8795284 (part 3 of 4)
Gene lists read by software from the paper's tables and supplementary files (Rummagene). Names were converted to human gene symbols, whatever the organism studied; row order is not kept.

Column: 41392_2022_882_MOESM23_ESM.xlsx-Table_S22_mccVShsa_liver_DEP-Gene_name_1
Caption: Table S22
Genes (1939): S100A8 TRMT5 HSPD1 ARHGDIB LUC7L2 DNAJB1 DNAJA1 RNPEP ADAMTS4 BCAT2 TMED4 GCHFR G3BP2 XYLB COPZ1 FAU NDUFS3 DCAF1 H6PD YTHDF3 INHBE CLMN NAXE STOM EEF1E1 PPP5C GATB QSOX2 MYO1E STX11 ASNS RPL34 IRS2 GCH1 RAB1A LRMDA PHYH RBM15 KNG1 QPRT CEMIP2 RPL32 PABPC1 NDRG2 ATP5ME NLE1 HMGB3 RCC1 LAIR1 NDRG1 CLPX PELP1 INTS7 TMED9 ABCB4 CLEC4M CFDP1 ABCA1 BPGM POLR2G RPL13 RABIF FKBP5 DNAJA3 MDP1 PECR ADGRE2 PPA2 TEFM GTPBP8 WDR3 IL1RAP UFD1 RALA NUCB1 MT-ATP6 ARRB1 SDCBP RPL7 PLOD2 PIGQ CPSF2 DMD TFB2M AHR EIF4A1 PTPN1 ATP5PO UCK1 ISG20 GALT DDAH2 FAM114A1 TMEM223 SEC63 MRPL15 BAIAP2L1 RPL23A KRT10 LRRFIP1 ASPN TMEM192 TCEAL4 PRPF38B MAFK IKBKB ZNG1B FUCA2 STOML2 LMBRD2 RMDN3 YTHDF1 IMP4 MTUS1 COPG1 TRAFD1 SSR3 AHNAK2 IMPA2 CA14 PLEKHF1 STEAP1 ITIH2 TRIM15 USP38 PPP2R3A TMEM106B TMBIM1 DDX1 KPNA6 FNDC3B MRPL37 SURF1 AGK POLR1E RPL21 RIOX1 TAX1BP1 PMPCA RPS11 ARL8A MRPL20 TJP3 COPB1 RPS25 RBM42 TOE1 PSPH TMTC3 TRMT10C SACK1H IER3IP1 PACSIN2 SAA2 USP7 RPS21 DIABLO ATG12 CPSF6 PHF8 GTF2I RPL23 DAO DYNLT1 SAMM50 NAA50 STX12 GOLM2 TOP1 MRPL16 KDM5C VTN WIPF3 ECI1 FAM177A1 WDR26 NOC4L ACP2 DRAP1 TRAPPC2L BAZ2A TRA2A ASPA ATXN3 ABCA8 UGT2B15 AACS NR2F2 FHL1 KRT2 OXA1L IMMT TSLIG3A SLC2A2 PIP4K2B CYP4V2 ETHE1 ATP5MC1 SCRN2 NOC2L PSTPIP2 COG2 TM9SF3 NMT2 SERPINA6 ITIH1 TTC19 NIF3L1 TMA16 NUDT16L1 IDH2 KRT5 RPL10A FBXO9 IREB2 UCK2 ATP6V0A2 FABP1 RPS8 RB1 NF2 AP3D1 PRDX3 SMYD2 KAT7 ERI1 TSG101 MTG2 RPS15A KICS2 NT5C EFTUD2 RPL22L1 RPS4X ETF1 CBR1 TBCEL OXSM BCL2L13 GID8 PRODH UQCC1 HS2ST1 PDSS2 FTL ATP6V0D1 AGA BIN1 PES1 TRMT6 ESPN STRAP NUP50 GUCY1B1 RPS12 GATC PLEKHA1 FCGRT COA7 PITRM1 SNX10 C8orf82 NDUFAF4 HK2 EIF4A3 NOL7 MPI TTC7B ABCE1 SMG5 SIAE TRAF4 FADS3 HSPH1 KRT3 RBKS RPS16 SLC44A4 TPP2 PDF DNAJB9 COL12A1 PRKG1 PXMP4 EIF5 URGCP EMC2 OGDHL ING4 MTIF3 RPL10 FBXO22 UGP2 PLCL1 BPI SPINK1 PPM1L ENPEP MDH2 LHPP ARL1 NOL6 PDCL3 B4GALT5 ZBTB21 RPSA WDR12 ABHD14B ZFYVE19 SRSF5 CDHR2 MIPEP S100A2 FPGS EIF2B5 SEC61A1 PEX10 DDX47 HIGD1A PVR FUOM DESI1 TSPAN8 TBXAS1 DNAJC19 CTSD TIMM29 SERPINA4 IDH1 TDP1 MAN1B1 FBP1 TBC1D13 ATAD1 ANAPC7 HSPA9 ATP7B CDK5RAP1 VDAC3 UTP18 IKBKG LILRA4 WDR43 PTGES2 PRPF4 CRTC2 SULT1A2 DAXX ENOPH1 NT5E CCZ1B NHP2 CEACAM1 UTP15 GPD2 RTCB NFXL1 CLN5 MAP1LC3B SCAMP4 CALCOCO1 GAR1 DIMT1 SMAP1 BYSL DNM1L NR3C1 INPP1 GIMAP4 MINDY3 HEBP2 PUS7 IMPDH2 U2AF1 MRPS18B VNN1 ATP5PD EIF3E POLR2E ERH ARFGEF2 NCALD GCLM CARS2 TRIP12 PTGS2 MEA1 MNAT1 MMAA PGRMC1 CDC5L PDCD4 BCO2 ELMOD2 SPATS2L PAAF1 MRPS35 GOLM1 TRIM32 YBX1 OSBPL9 CLEC4G STK16 ARF4 WAC PMPCB UBR5 SEPTIN1 PYGL SLFN11 AKR7A2 AFDN LGALS1 ARPIN PRXL2B NFS1 DLD MCUR1 HLA-DPB1 PEF1 RPL28 RUFY3 VTI1A TXLNG NDUFA3 MRPL9 OSBPL10 PHB2 MRPS10 PITPNB TRMT61B BCS1L SPTY2D1 SNRPB2 VASP TOP2A HSCB ABCB1 GOLGA5 BGN FECH P4HA2 SBNO1 CCDC51 EIF4A2 BLZF1 PABPC3 EMILIN2 MAN1A1 BCAS2 KLHL26 HPRT1 MSN ADO ATP5MJ MRPL53 CNOT7 KRR1 FN3KRP EIF2A SHB PNO1 IFNGR1 DAB2IP VDAC2 LARS2 GSTO1 SEC23B CORO2B CIAPIN1 HTATIP2 PTGFRN TCAF2 MTREX GLOD4 SRP19 EIF2S3 BORCS6 PDXK ARIH2 ATP5MF ZDHHC5 NDUFAF2 MRPS28 TMED7 VSNL1 COPE STXBP3 RPS3A NAA15 PPP6R2 ACAD8 NUP37 SYNE2 LOC102724971 MRPL3 DDX27 MCRIP1 ATXN2 CCNT1 MGST3 BSDC1 PA2G4 GOLGA4 SFN VPS13A AHSG PNPO FERMT2 CEP170B MMUT SPRYD4 CHI3L1 UBASH3B SERPIND1 SH3BP5L DHX33 MTSS1 MYH10 MTRES1 SLC23A2 COPB2 ULK1 PRSS8 GOLGA1 LARP7 KPNA3 SRSF3 RIOX2 SEC24D NAT8 HSPA1L POSTN ALDH2 KRT1 GALC ARFGAP1 NEDD9 SLC13A5 EIF2S2 RETN SORBS2 FOXRED1 DPP3 PMM2 WBP2 GPX2 GCA DDX21 CRYM SRPRB IRGQ DNAJC11 HSDL2 MPHOSPH10 DDX50 PRKCA IDH3B MAPK7 COG3 NUP133 RNASEL NISCH SNRPC SKIC8 AK3 ACBD3 BLVRB ISOC1 ATP5F1A THOC3 CDK12 FAT1 DNAJC7 NDUFS1 LYRM1 PLAT MRPL45 PLPBP SCYL3 WDR91 NINJ1 NSUN2 GOLGB1 DSG2 PPP1R13L CISD1 OSBPL11 MLEC PRMT9 RPL31 MRPL42 PAG1 NF1 CD151 GRPEL1 PPIL1 MAT2B PDCD11 CSGALNACT2 PFAS PTGIS SIRPA DHRS7 RELL1 TMED2 GPX4 LXN SAFB2 NSUN4 CD177 SLC1A4 VPS45 RBM8A MRPL58 MTCH2 DDAH1 NOL9 PFKFB1 UGT1A9 CYCS CHPF CLC SLC2A3 LYRM9 LUM HMOX2 PRKACB BLMH MRPL46 PRKAR2B PDXP SFXN4 PRRC1 GFPT1 POP1 LZTR1 EIF3B EPS15 OXR1 XRCC5 PREB ACMSD FAF2 ADH1A SLC30A1 SAE1 INIP POR PLEC ARMC8 ABCF2 COX15 FASTKD3 CTBS CD81 GBP1 TXNRD1 ATR EHD3 CCDC59 TMEM115 IBTK MRPL55 ARSL APOB ALAD SSRP1 ACO1 GLS2 STX5 PSME3 BPNT2 NDUFAF3 SNRNP200 MLLT1 SAA1 ADH1B HSD17B2 PEX3 IGSF9 TLR3 RTN4IP1 SYNPO2 ERBIN ACOT2 SDE2 GHDC PARP1 PDZK1 MSRA MALSU1 H1-4 DMBT1 APBB1IP RPS18 WARS2 VPS13D KANK2 SDAD1 RHOT2 FTSJ1 MARS2 SNRPA1 SPCS3 SH3PXD2B SLC27A4 PC NQO2 PLTP MRPL48 EEF1B2 YIF1A NECAP1 NNMT MRPS9 CDK7 TOMM70 ANAPC16 SEC16A TSR1 LIG4 ABCB7 C19orf25 CUX1 BNIP3L ISCU SLC17A2 ASCC3 RAB3A QDPR HNF4A LETM1 SCP2 HOGA1 PCCA DMAC2 PTGR2 PPP4R2 S100A6 IFT27 ACO2 SERPINA3 DDI2 SRA1 HM13 EML4 TPPP3 ALDH1A1 POLD3 YBX3 RACK1 MMP9 MGAT4B SULT1A4 DNAJC2 HNRNPAB YME1L1 NUDT9 SRP72 TXNDC17 KHDC4 MRPL24 MAD2L2 UBE2K PSMD6 FCSK PDXDC1 EIF3D RMDN1 PLBD1 AVEN SUCLG2 DPYD MRPL40 HMOX1 F11R AMPD2 RBM45 WDR74 MAP3K6 GTPBP4 MGME1 MYG1 PLAA MAIP1 EIF2B4 CUTC COPZ2 DDX19A PHYHD1 TMEM70 PHB1 AKR7A3 PLA2G2A BCLAF1 GNS KHK MIX23 FARP1 OPA1 GSTA2 METAP2 TIMP1 PTPRS NPC2 LACTB2 IFIT1 PGLS EIF5B PYHIN1 GRIPAP1 PNPT1 PRG4 RDH14 GALE PON3 PCBP1 DNAJC25 APOD CDC40 RBM19 RBBP6 SMARCAD1 NPLOC4 ZNF446 CREB3L3 MCL1 EIF3I CISD2 FGF2 CALML4 GGH SEC23IP BMS1 SLC25A3 DECR1 MVP PUM3 KBTBD2 DIS3 CASK PCYT2 PRCP SPRYD7 NRBP1 PYCR2 AK2 OPLAH SMPD3 ARCN1 SHROOM2 KRT8 RTKN MRPL19 GALM MRPL44 PELO AFMID DDX52 FASTKD4 MAP3K2 RNF149 VAT1L RAD23A DNAJA2 MRPS27 HAGH RPL9 PPP1CA MRPS2 H1-10 PDHB SNRNP70 ERLIN1 FASTKD2 VARS1 SULT1A1 KRT6C GALNT2 NAPRT CYB5R2 SNRPG MMGT1 PIK3AP1 ATP5PB ACY1 PRP4K EIF2S1 PINX1 PRDX2 RRP1 HEXIM2 XDH VSIR METTL26 TRMT112 HSPA13 RAB13 MECP2 CD9 SRSF8 EZR KCTD18 UGT1A6 SLC35A4 RPL29 TBC1D15 RPS19 FAM20B ANKRD16 TPMT COX11 BCAP29 PUF60 RPS23 TMED5 TSPAN7 WWC1 FLOT2 S100A7 CNOT4 NOLC1 HACD2 NOL12 RAB6A SERPINB8 APC CAPRIN1 MRPL14 TTC13 FTCD SRSF11 EIF3A MRPL28 RRP36 TARS2 RAB43 PRKCB SLC39A14 RHEB SOD2 MRPL52 RNMT EXD2 MRPL11 AP1G1 UCHL1 ISYNA1 EIF2B3 SCARB1 OLFM4 TUFT1 SACK1G DYNC1LI1 PPP2R5E ITSN2 ANKMY2 B4GALT1 LGALS9C SPIRE1 RECQL SSR1 HADHA CMBL KHDRBS3 ETFDH SAP18 SIGLEC5 ATP5IF1 ZMPSTE24 SCFD1 USP43 C1orf35 IFITM3 UGT2B10 ZBTB16 TKFC GSKIP HP CAMSAP1 NUCLEOLIN RBBP7 BACH1 PDK1 VPS53 TMOD1 LACTB HLA-E PRMT1 PPP1R9A FTSJ3 XPNPEP1 NDUFA8 MYO19 MVD PYROXD1 GALK1 PLIN2 TNXB PSMD12 NAMPT ACADVL GGCT MRPL30 LDHA METTL16 MARVELD2 CRIP2 XRCC6 FCGBP MANBA CPT2 DNPH1 ZW10 STBD1 DROSHA TTR PLEKHA7 COQ6 EIF3L FAHD1 RPL30 CYP2C9 PTRH2 TRAPPC11 GSTP1 MAOA GMPS DDX46 ERCC1 PLRG1 LRG1 KEAP1 ABCC3 RPL26 MLF2 CEBPZ DDX10 PDHX RINT1 AKAP8 NFIL3 TRAF6 FMO3 SUPT16H TPRN POFUT1 SLC7A2 BPNT1 PRKAB2 EXOSC3 HDHD2 ETFA RPL26L1 KRT16 NOA1 BCAR1 COMTD1 DPYS APOOL MRPL21 DKC1 EIPR1 XRN2 COL5A1 EIF1 SETD6 DIO1 MYCBP ABCC12 CIC RPS19BP1 ARFGEF1 IDI1 NUCB2 HSPA5 PNKP KDSR MICU1 FLG RAB27A APMAP CHD1L DPH2 NOL11 EIF3H MGMT GRHPR EIF4G1 HYCC2 USP40 ACCS ABCC11 RANBP10 FXR1 RPL22 DAP3 MNDA AP1S2 AQR RBP1 APOA4 RFX1 C4BPB COQ8B MRI1 EEF2K COG6 CA13 RAB5IF ACP6 PSME2 SIGLEC10 SQSTM1 WDR46 CXorf38 RPL37 SMIM12 RRP12 MRPS24 GC NDUFB11 CASP4 CLN6 PWP2 RTN3 APOM RPL38 EPDR1 CDK1 PGM3 CGNL1 TPRKB XPO5 NFIA STX4 NUFIP2 SERPINE1 RPS24 ATP5F1D NOP58 EIF2B2 LMCD1 TMEM165 PIR HLA-DRA MRPS23 EIF3J S100A9 ABHD10 EPB41 C1GALT1 IDH3A MPHOSPH6 NOP14 DDX3X TRAPPC8 GTPBP10 MRPL51 MANBAL NAXD TF TIMM21 VIRMA SYNCRIP DHX30 PUS3 EFNA1 GTF2F2 SRFBP1 BCCIP NLN SH3BGRL2 PREP GLCE RPLP0 GPD1 EMC1 ITGAM BCL3 RPL13A C4BPA RPL35A GLG1 ATP5F1E SMU1 EPM2A LAMP1 LIN7C JMJD6 FUNDC2 COPG2 ACAD9 COX20 ABLIM1 PGM5 HNRNPR NOP10 TMED10 H2AC6 CHCHD3 RBM27 PSMB5 PIP4P1 SH3GLB1 CHUK ARFIP1 UGT2B7 SPCS2 ACADS MCCC2 PEA15 DEGS1 PGAM1 SDS MAST2 MRPS11 EXOSC2 RRAGA PIN4 RUVBL2 IQSEC1 NT5C3B ATP2B4 MYRIP UBIAD1 PPIG COG5 HP1BP3 C1QBP DARS2 LRATD2 PRPF40A CST3 ATL3 SLC35D1 GBP2 S100A12 ABCB8 NDUFC2 RCOR3 OGFOD2 RBM4 GOLPH3L HYI CYP2E1 SMCO4 POLR1A TSTD1 RRAGD TXLNA VRK1 AGL CYP2B6 ETV6 RIC1 BZW2 ZNF622 EIF4E2 TRAF3IP3 MRPS31 ZSWIM8 OLA1 INSR THBS1 PSMD13 BLOC1S2 DNAJB2 TACO1 MAP4 GSS CD163 COL6A2 LYAR GOSR1 CLTA ACSS3 TKT TMLHE RAB20 INTS11 SLCO2B1 HBB ARGLU1 ORM1 COG4 GNL2 MLST8 GRSF1 JUP NUP214 DLST SEC13 CEBPG MRPL1 PRPF38A BORCS5 HTRA2 SAAL1 CGREF1 RPL36A RBL2 COMMD1 APEH DCAF13 FAM3C RABL3 GSPT1 GOLPH3 ZNF598 FASTKD5 TRUB1 GNL3 RANGAP1 PCM1 GNAI1 ALDOB ITGB3 RARS2 EIF2B1 RSBN1L OSBPL1A TIMM44 CANT1 ALAS1 MPHOSPH8 RAB15 SMC2 TIGAR CSDE1 GBA1 FN3K TYROBP LTV1 APLNR PRPF19 DSP FOCAD RPL5 NOP53 SERPINF1 NIP7 RPS6 QRSL1 RBM28 TOMM40 SMIM19 RPS7 MARS1 HSPE1 MYO18A CHL1 S100A10 SERPINA11 B3GALT6 TCAIM MGAT1 RBM34 LYRM2 PGM2 ADAM17 RNF13 IDH3G TACC2 CHMP2B MAN2A1 RPTOR GIPC1 CMAS PRRC2B FARSB NOC3L PGM1 ITGA2B NTMT1 B3GAT3 ESF1 MCEE SS18 RRAGC MTDH TXNL4B TSFM S100P PREPL MRPS16 CLTB TFPI HARS1 COL6A3 ATP5PF LIAS MANF TFAM NUPR1 HACD3 RBM39 C19orf12 CTSS IAH1 TDRKH CCDC86 TMUB2 THUMPD3 MRPL17 POLD1 AIFM1 POP4 EMG1 MOCS1 SLC43A3 GOLIM4 EXOSC9 ARFIP2 ACOT9 CLTC MRPL39 ENPP7 HAAO NEK9 TRMU SQOR ZFP36L2 LONP1 NFU1 VPS28 ERGIC1 FMO5 SND1 SCRN3 YBEY ACY3 CPM MIB2 FCGR1A THOC2 TMEM214 SNX33 TOMM40L FCGR2B WDR45 ABLIM3 KLHL13 TMCC1 DNAJB14 FBL NUDCD3 APOL2 SHROOM1 GPX1 NT5C3A SNRPD2 COG1 MCU MRPL4 SERPINA5 NKRF COG7 FAH ENPP4 NACC2 PGAM5 NCBP2 DPM1 PUDP RMND1 SLC12A7 CASP7 QTRT2 NOP2 MRPL2 BZW1 RTRAF TSPAN31 PALM3 PGA4 MYBBP1A NPEPPS ARL5B CDH1 CRYL1 PECAM1 SP100 RPL17 HYOU1 EXOSC5 PAM16 OGFOD1 HBD TXNDC9 CA5B GTF2E1 DNAJA4 PAK2 SURF6 POP7 ADH6 COQ3 OGDH CDK11B KCTD3 PRKDC SRXN1 TPST1 TMX4 MIMS1 CD59 ALDH4A1 MRPL38 DUSP3 ERGIC3 PPP1R1A MTTP EEF2 MRPL12 ATP1B3 NUP85 PSPC1 PNP EIF4G2 BST2 CA2 STX10 MTO1 STEAP4 CCAR2 EEF1G NOB1 UBA1 ALDH3A2 ZMIZ1 SEC14L2 VDAC1 TANK CAT RBM25 CHD8 GMPR2 RPL24 GCN1 EMC8 DHX32 JUNB SEC11C PPA1 SLC35C1 MTFMT ATP6V1C1 SDF4 ACSL3 APOA1 MRPL43 MRPS15 REPS2 PRPSAP1 AHCY AP3M1 SELENOK EGLN1 WDR75 CCDC134 GLYATL1 DNTTIP2 UTP11 ZNF648 ESD ATP5F1C GRWD1 STEAP3 RPL11 SLC35B2 CLDN3 UTP3 IFIT2 GLUL EIF3C ITPKC UBE2J1 WDR36 NOL10 APOL3 GGT5 HAT1 UTP14A POLR1B SEC31A DCUN1D1 MRC2 CD38 CRP PLGRKT DHX16 ASPDH THRAP3 YWHAE ACAT2 NBAS GTF2F1 NARS2 RPL27 CTNNB1 GARS1 RRP7A INTS10 ERO1A PRPF6 NRBF2 SEC22B PDCD10 TM9SF2 GDA LENG9 DDX5 SDHA ACOT4 MGST2 TPR TBC1D10A CALD1 RPL36 MPDU1 CYP4A11 NPM3 PTCD3 YARS2 H2BC21 CLPP MRPS33 BUB3 BORCS8 COQ4 AGPAT5 VPS37A DCD CYP2S1 EVI2B LSG1 PIGBOS1 UROC1 POLR2H ATP5MK TOMM22 LAP3 UBAP1 WIPI2 COX7B TMEM177 BAD EBNA1BP2 PBLD NTHL1 DPYSL3 RPL8 TMF1 PKP2 FOXO3 MRPS12 BLOC1S1 COBLL1 U2AF2 SYPL1 CLPTM1L MYO1B HADHB APRT ACP1 SESN2 HEATR1 CPSF3 ACAA1 ERLEC1 NDUFA2 BCL2L1 PSMG2 CTPS1 SCAMP3 HSPA4L TEK CIT NMNAT1 ABCB10 DCAF11 PPM1F GHITM FUBP1 CLPB GRPEL2 PWP1 NAP1L1 RER1 ADH5 NKIRAS2 GSTA1 KIF12 RBBP4 ISY1 SULT1E1 SEH1L ABCG8 IGFALS ECHDC3 AKR1A1 RPL12 SAT2 UPB1 PAK1IP1 UTP4 YJU2 INHBC TIMM9 SDHB CARHSP1 RPS27L SRCIN1 TMEM14C COPA PNN KRT9 LRRC59 GBF1 CYP2D6 PAPSS2 IL1RN KCTD10 ITPRID2 MECR ANKZF1 TRABD NSA2 SLC25A16 PPBP PAICS PARN AP1B1 RNASEH1 PHPT1 POLR1C GORASP1 ATP5F1B MBD2 TGM2 MRPL41 RPS17 PNKD SNRPB SRP68 DNAJC1 PHGDH AOC3 FGGY LIN7A NFX1 MRPL47 ANGPTL4 SRSF9 SLC30A6 GTPBP6 YIPF4 ARFGAP3 EPHX2 ADH4 HNMT RAB5A LMF2 MRRF SPPL2A SNX7 PARVB CEBPB PSIP1 MAGOH PPAN MRPL22 AP1S1 LMTK2 SLC30A9 NUP42 MOCOS RPA3 ABCB6 MRPL27 FASN KRT18 KRI1 BNIP1 MRTO4 PDK4 UTP6 NAPA HDAC2 PCMTD1 PCNA RPLP1 GPT UTP25 TOMM5 BAG3 THEM4 BOP1 SRPK2 MDN1 PRKAR1A AAMP SGCD PABPC4 ARL3 CENPV BBOX1 DOCK9 NIFK DDX18 ALPL QNG1 HNRNPDL REXO2 POLB MCMBP ADH1C RC3H1 TRIP11 STAB2 RPS28 SF3B6 HRNR MAT1A ILF2 GPATCH4 FHL2 RPS3 RGN CCDC47 PKLR HNRNPH2 CENPC TMEM106A LARP1 DHX15 RANBP2 RSL1D1 CNBP VRK2 PCK2 BRIX1 GFM1 HOOK3 COL14A1 ATP6V1E1 KXD1 NFIX CBX3 COG8 PEX1 NDUFA5 NPM1 PLBD2 ALDH9A1 MFAP1 PUS1 RBM3 SNRPA YTHDF2 FOSL2 RRS1 RHBDD2 SF3B4 UQCRH ANPEP UPP1 YTHDC2 ST6GAL1 XRCC4 DHX37 LGALS8 SMPD1 YARS1 RABAC1 GPD1L GTF2E2 TOR1A SORD FDXR CTNNA1 SAMD4A ICAM1 IMMP2L SH3BP4 NDUFAF7 DNAJB11 IVD PFKFB3 SDC4 IL1R1 RPL3 UBXN6 PFN1 MON1B PYGB GNAS NAT10 KRT6A MRPL10 SRP54 NDUFS8 GSTM2 AADAC FOLH1 GIGYF2 CHMP4B ACIN1 CD44 TM9SF4 H1-0 RPL7L1 PSME1 NCBP1 COTL1 AFG3L2 KIAA2013 CSTF3 GMPPB RPL27A ADAR AP3B1 LTA4H AP1M1 THOP1 FABP3 ETFB STAT3 NRDC SSB NOP16 MUC13 EIF3K FBXO3 BAZ1A NAGLU RANBP6

Column: 41392_2022_882_MOESM6_ESM.xlsx-ttest-Gene_names; 41392_2022_882_MOESM22_ESM.xlsx-Table_S21_mccVShsa_lung_DEP-Gene_name
Caption: Fig. S2b, c. Compared to the control, 757 proteins in the lung (supplementary Table **S5**)  Table S5
Genes (597): NUP54 RSF1 DAG1 SMAD2 TFAP4 TBCE CAST TRAM1 ARVCF MLYCD PPP3CC MEF2D TUBB RAB29 FBXO4 THUMPD3 CGNL1 QRICH1 DIDO1 SASH1 HAL DNAJC5 CPSF4 CNOT12 ITGAV TCEA1 TANC2 TMEM43 TRMT1L STAMBP CSE1L ITLN1 GGACT SLC44A3 RAB11B KIRREL1 CDC5L AKT2 EMILIN1 NCALD PPIC SLC44A2 CFB ATL2 COPS5 DCTN4 GCLC CNPY4 EIF4G2 PIK3CG LTBP4 SFPQ HMCN1 TOR1B EEPD1 MCAT CLU NUDT21 FGFR2 RPAP3 LMNA LMNB2 NRDC SON CDH5 GET3 RIGI SEC14L1 EPB41L2 LAMB3 RBFOX2 UMPS RPL9 VIM SUN1 TACC2 MYO9A SCRIB RENBP ACVRL1 PLEKHF1 ITPR2 AMOTL1 HSPA4 SPEN NR1H2 WWC2 CNTN6 ASAH1 UBA6 LEMD3 TWF1 NUP58 LIMA1 PKN3 H2BC26 STXBP1 MAVS ANO6 HIPK1 WDR33 RNF114 DCC SEC23B KLC2 MCMBP C1QTNF7 EPB41L4A ENAH SLC27A6 ARL1 DDX47 PTP4A3 TANC1 B3GNT2 RPA2 SUB1 CDC34 CDH13 PTGS1 CTBS MAP4 MTUS1 SLFN13 PCDH1 GOLGA2 SWAP70 ITGB3 SMC3 AMOT FBXO7 PARP14 SNX9 RPL7A ACIN1 APAF1 ZNF326 BACE2 CASK EVPL MAGI1 DLG5 APBB1IP THSD1 CCDC47 SURF2 VAC14 CMPK2 WLS BCKDK MMP2 MAP2 SLC8A1 STARD10 GPX5 CA1 TBK1 SLC44A1 COG5 IFIH1 NUDT12 FLT4 COG3 ABCG1 GART MINDY3 RDX ELP2 PPP2R5D RILPL1 CLIC1 NID1 ABLIM2 ARMH3 MRGBP SART1 CUL4A RNMT ITGA6 PLG TMF1 SOD3 SUPT6H LOXL3 RAB11FIP2 THRAP3 BCAM IGFBP4 MRPS33 OPA1 LUC7L2 ACD HSDL2 LNPK NSMAF SERPINA6 PIK3IP1 TLE3 RHOG FNBP1 EPRS1 PTK7 RGS10 SUN2 ADAM10 UBXN4 SDK2 ERMAP RAP2A IFIT5 GGA1 SENP7 ARHGAP12 RPL27 ATP11B STAT1 CIRBP CDC123 FEN1 RFC3 RNF126 BRPF1 BOP1 S100P CIAO2B RABGGTA TPI1 HNRNPA2B1 GFM1 ENOSF1 ARFRP1 AAK1 WASF2 EMD ADAM17 MSRB3 SSR1 RINT1 ACBD5 BCAR1 LRRC41 MIGA2 KANK2 COL4A2 BECN1 MORC3 GIGYF1 ARHGAP6 NDOR1 VPS33A ATP11C NECTIN3 CTDSPL2 NRP1 TMTC3 PATJ PLD2 RASL12 KCNAB2 SEC24B SAP130 FARP1 COL14A1 KARS1 EEF2K TOMM22 ZMYND8 TRAPPC6B VPS11 IPO11 POGLUT1 COL4A4 RPL4 MYOF SNAP23 CD63 RNF213 INTS3 RNH1 STRN3 CDH1 NEO1 PHF12 SPRYD7 SRP54 EFEMP1 PRR5L NDUFS7 GLOD4 CYRIA PCNA NPNT PRR14 S100A9 ZMYM4 PDCD5 PLXDC1 PCYOX1L LIMS2 PGM3 HNRNPK ASXL2 IFIT3 CHMP4C UBE2L6 STRBP HSPA13 CPT2 RNASET2 RBBP5 CRELD2 TDRD7 GC SSU72 ICAM4 GSN LIMCH1 MX1 EMSY SCAMP3 CDC42BPA TIPE1 GNPAT NT5E SLC25A21 ADD1 EPHX1 ANK2 PSME1 VSNL1 SPATA18 PPP2R5C AIMP2 NAALAD2 CEP170B CEP170 CACNA2D1 TP53BP1 PNN DIS3L2 TMOD1 CDC42EP1 VILL UBE2A MAP4K4 TMEM100 ENPP6 TOM1L1 POMGNT2 DST GGPS1 APOA1 ATP1B1 PLXNA1 CHMP2B NT5DC1 DLG1 PHLDB2 TFG MAB21L4 LIMK2 HAUS5 TRPM7 MYPN MEGF8 CYP4B1 TMEM70 TEX2 DDB1 UGP2 CIZ1 STX5 IFRD1 PAPSS1 MPDZ EIF3M BICRAL SCAMP1 HMGB1 KMT2A STAM EIF2B1 UBTD2 RAB23 RB1 PLEC NDRG3 CUL4B DPYSL3 FBXW8 LTF SPECC1 CBR4 MLKL ADARB1 PKP4 RCC2 CFL1 PHIP SNAPIN MPRIP DBNL ACTR1B CNIH4 WDR82 TFIP11 GDE1 ABL1 KRTCAP2 C9 AIP BPTF ACAP1 ITFG1 PHLPP1 BST1 PUS7 PATL1 MACROD2 FAM167A PRX EWSR1 UBE2R2 HEATR5A SLC12A2 HPCAL1 FGFR1OP2 HOMER1 THTPA PPIP5K2 EEFSEC BUB3 STRN4 CAP1 PITHD1 FKBP15 YTHDC1 NAA15 FLRT3 PON2 GOLGA5 PALM2AKAP2 ITGA3 RBM47 LRP1 ABCF1 SNX16 GJA1 CERS2 RETREG3 PDIA5 POLR2B CSPG4 DTD1 MADD MYO18A SELENOO UBLCP1 DRG2 CYP2C8 AGAP1 GAB1 IFIT2 UCK1 CAVIN1 OSBPL8 DDX60 KIF1A DAAM2 CFLAR LTBP2 NUMBL SF3A3 GPCPD1 CYLD GNAS RTN4 MYADM LIN7C PLXND1 GTF2H4 CHRD COL6A3 WDR45B SYPL1 NCOR2 RUVBL2 PISD ARHGAP25 CCDC50 SNTB2 MX2 CERT1 SMYD5 APBB2 MOXD1 RACK1 DPY30 MGME1 PBXIP1 ZNF384 MYBBP1A DNM1L ATP1B3 DCAKD AKR7A3 WDR45 CD14 RTN1 ANXA11 POLR1C KIAA1217 ESYT1 TATDN1 TJP3 RCOR1 NCOA1 POLR2C ZNF687 PLAA CRTAC1 ROBO1 SDHC UQCRFS1 RHEB LANCL1 SEMA3C SCEL ATXN2L SYNPO FKBP5 EFNB2 EPB41L5 PPP1R9B TBC1D1 ADI1 PCDH17 HP NF2 SEPSECS UIMC1 HSPG2 MTA1 USP3 GOLGA1 PPP3R1 ATP9A VBP1 KIN HECA SMARCC2 E2F4 IPO7 ZEB2 PSMD5 FYB1 KIFAP3 LMO7 TMED9 CELF1 CAMSAP2 SNX17 TRIM21 PPP6R3 CSNK1G3 CNTN1 ANKS1A F11R DPH1 INPP4A SPECC1L UAP1 ERBIN ATM CCAR1 C6 SIN3A TDRKH SNRNP40 LAMC2 IRAK4 UBE3A USP34 LRRC1 MT-ND3 EPG5 PRMT1 VLDLR APMAP ITGA8 ZSWIM8 SYNRG VPS25 ARHGEF17 EED ATP6AP2 CNOT3

Column: 41392_2022_882_MOESM16_ESM.xlsx-Sheet1-Gene_names
Caption: the liver (Supplementary Table S14 and Supplementary Fig. S5e) were differentially expressed (Supplementary Table **S15**)  Table S15
Genes (1102): TPI1 COPA FGA CASKIN2 HDGFL2 DNMBP GPM6A ALDH1A1 BECN1 DENND5A FTHL17 MAT2A CLUH USP16 NEK1 SCLY CGNL1 TMEM51 PRRC2A SAXO6 BCLAF1 ATG2A DMXL1 PFKFB1 TBC1D24 CNOT12 SORBS3 GAK GNMT XRCC6 EML3 YWHAE TOMM22 HAUS8 ZDHHC5 ATG9A TRRAP WDR11 CEBPZ PER1 PPA2 MAP1S SYN2 NOL3 ABLIM2 BCKDK DYNC1I2 OGA SEMA6A SQSTM1 SLC38A1 CREM MSH6 DCHS1 WBP11 KDM4B SUGP2 PRRC2C NARS1 USP7 OTUD4 CLNS1A CEP170B ZNF397 WDR33 CPSF3 GPRC5C DENND6A ZFP91 KARS1 NSFL1C PEA15 TJP2 LTBP2 NAA10 EVA1B RASA3 TOPORS MBD1 EXOSC9 AFDN TMC6 BAG3 ACAP2 PTK2B SRCAP EXOC8 ATP1A1 MED13L CLINT1 ANK2 PRKAB2 PALLD ARHGAP32 RIDA TNIK GIGYF1 ABL2 BCOR MX1 RYBP PSD4 DOK3 GSTM1 RBBP6 SIPA1 TMCC3 TBC1D5 GSE1 PHACTR1 PYCR3 ITGA4 APOA1 HSPH1 RPA1 MECP2 DYNC1LI2 TSEN54 DOCK9 CYP2C18 RUBCN DNAJC9 TBX3 TOM1L1 F11R PWP2 PRKD2 NUMBL HARS2 SNX3 IMMT INTS14 TLN1 SORBS1 EIF3H TACC2 IRAG2 PATJ TAPBPL CTNNBL1 SPECC1L WASF2 SYNPO2 CRELD2 ATF2 ARHGDIB ATRIP SRRM1 SPAG9 ARHGEF2 ALS2 PARG GOT2 HMGB2 YAP1 MACO1 SREBF2 KNG1 THOC1 EEPD1 HAO1 PPP2R3A SULT1C2 ZC3HC1 SEC16A MPRIP PKP4 MTSS1 RIPK4 GBF1 UGP2 ADD2 RAB25 HMGCS1 MTPN KHK ACIN1 PLEKHA2 LRCH1 PDE4D LIMCH1 KMT2D RBM39 ARHGAP12 CALD1 BCAM CHAMP1 IQSEC1 BBOX1 LRRK2 ZRANB2 CLTA TRPS1 DST ERGIC3 EIF2B5 RBM10 CCNL1 NR2C2 TRAFD1 GPR34 BCL11B CDK7 SEPTIN4 EIF4EBP2 RREB1 CPNE1 KPNA4 FLNC DIDO1 SYNE2 GAS2 EPHX1 CCDC18 MISP ESYT2 ATF7 CWC25 PHC1 NIBAN1 DSTN DHX16 SLIRP SLK NCOA5 SNX2 DNAL1 CLIP1 TPMT NBAS DENND4A TRAPPC8 SUDS3 SPATS2L SNX1 HBB PTPN12 ITPR2 BCL9 PHACTR4 ZNF521 NDRG1 CRY1 PRKACA LRPPRC AKAP11 LCP1 ATIC TGM2 DPM1 USP42 SUPT5H DLG4 BICD2 BAIAP2 FILIP1L CHD3 MED1 TMEM94 PEAK1 ATN1 HDGF APRT CSPP1 MDH1 JUN XAF1 RAPGEF2 TADA3 TOR1AIP1 KDM2B SAP130 RBM23 NCKAP5 SCARF2 KRI1 ADH4 COPE PGAM4 MIGA2 ARHGAP23 TLN2 GTF3C1 PALM3 ADH5 ANKRD26 NGDN MPHOSPH8 HELZ AHCYL1 BRD2 VIPAS39 SRGAP2 TBC1D22A LEO1 WDR70 FGFR3 SORD ZNF276 RPS6KA3 CEP43 DLG3 ZNF503 MAT1A GAPVD1 SCRIB CA2 COX4I1 CAMK2D LZTS2 LARP1 CASC3 MATR3 MEN1 TRA2B TMCC2 YBX1 NELFA MYRIP RPS6KA4 NAGK VDAC2 PLEKHA6 RRAS GCOM1 ZNF609 ERO1A SEC24B SAMD4A ERMP1 RALGAPA2 NFIB RPS15 SART1 ARMCX1 PPP4R3A PKLR FMNL1 BNIP3L KIAA0753 TMEM185B MYO1C CASP6 FRA10AC1 UBL7 RPRD1A ADAR SPARCL1 BUD13 GMDS GPI AMDHD1 TMF1 MAP4 PIP4P1 ASS1 TNRC18 DLL4 HELZ2 ATF7IP PRKAB1 MAP3K5 RTN4 AMFR ACTN1 LIMD1 PPFIBP1 NOSTRIN CEBPB ATG13 RALGAPA1 TOR1AIP2 SPECC1 VGLL4 HS1BP3 ACADVL PHLDB2 GATAD2B UBXN2B PHB2 PCYT1B HTATSF1 PHIP ITFG2 FYN CEP350 ALDH4A1 SSB CIC HEXIM1 RAI1 DYNC1LI1 PHKA2 NECAP2 ZFP90 PGM1 ZMYM3 ABCA1 XPO1 MSN CCDC9 S100A8 SORCS3 LUC7L2 SKIC2 SIRT6 SMARCA4 RPRD2 MYO9B TGFB1I1 ZNF281 EPN2 CDC16 PRKAR2A SRSF6 DENND3 ZKSCAN1 SAV1 SUB1 DCLK1 SAP30BP NCOR2 MAP4K2 RBM17 CDK11B CARHSP1 TMEM201 KIF1B EPB41L1 USP5 CCAR2 MARK2 STARD10 AKR1C1 PLCL1 PFKP SASH1 ITPKA THRAP3 MAP2K4 VEPH1 SLTM ACOX1 POLA1 EIF5B HNRNPH1 SAFB MARCO BMP2K AAK1 CDK14 TAF6 TLE2 PGK1 CLCC1 NCKAP5L CAVIN2 PRKDC NUCKS1 USP24 KIF12 BAG1 GPATCH8 ZFP36L2 AKNA ANKIB1 ENPP1 MTA3 DERL1 DNM2 GPN1 FBXO4 SLF2 MAP1B TRA2A RICTOR WDR44 ARHGEF1 GPRC5B DAPK1 MTFR1L VSIR MYO18A CAVIN1 CDC42BPG TAF6L NEIL2 EIF3F NIPSNAP1 DPYSL2 EIF4G1 ERC1 AHCY TNIP1 RNPS1 AIFM1 PARP12 AAAS GIT1 KAT7 AK2 GNAS SCAF1 ANXA2 UBE2O IQCE CYP2C8 ERCC6 HNRNPUL2 FAM131B ATP5F1C RAD21 SEC62 ZC3H13 PGM5 CCDC50 HYPK SORBS2 TJP3 CEP152 TNRC6B MAP3K3 KHSRP YTHDC1 OSBPL8 RETREG3 WDR20 TCOF1 KANK2 BCL7C RBM15 SCEL ACSL4 RRP15 DUSP16 TASOR2 USP15 NUP160 AKAP13 SLC39A7 MORC3 AFAP1L2 ARID4B DYNC1H1 CUL9 NUP153 AFAP1L1 POLD3 CEP170 SAMHD1 KLC1 LSR TSC2 ERLIN2 APBA1 SGTB PSMF1 SNX12 CDS2 SAC3D1 MEF2A VIM CNP SRF MTARC2 PAPSS2 ITPR3 VAMP1 BHMT HDAC2 MON2 KIAA1217 GOLGB1 KRTCAP3 U2AF2 AQP4 BCL2L2 OXR1 HSP90AB1 AVPR1A RHPN2 ATP10D RHOC UIMC1 MTMR10 KDM5C ADAM10 EHD1 DGCR8 SLC35H1 EIF3C ANK1 ARMCX3 HSD17B4 PPFIBP2 STXBP3 BCL6 PTPRM WRNIP1 BCAS1 HECTD1 PPFIA1 ARHGDIA SSR3 FDX1 GATA2 EIF3G MYH9 ZNF641 ILKAP TFAP4 UQCRC1 CCDC102A UBE2M STARD3NL BAP1 HACL1 CALU TNS3 MAP3K6 FERMT2 ZNF768 SH3BP1 AGAP1 KMT2A GIGYF2 USP14 PRPF40A CHCHD3 BCR RALGAPB AIDA PEX5 ZC3H18 HSPD1 MAGI3 XRCC5 GORASP1 PPP1R11 PSME2 L3MBTL3 ARHGEF11 PLCL2 PFKM TRIP12 SIN3A GLYAT SPTBN1 PDXDC1 PCDH7 TRAPPC10 DBT DMD ITPRID2 NEO1 FBN1 ATE1 TPPP TRIM5 SOS1 PHF3 FBL IFT43 DPYSL3 RNF11 NUP214 EHBP1L1 KCNAB2 KMO RBM25 NCKIPSD USP10 TMEM245 ZNF638 MEAF6 ERBB2 DBNL AP1AR ILF3 KIAA1328 SIGIRR PHLDB1 MYCBP2 LRBA PROX1 HAL ARHGEF17 EIF4EBP1 HIRIP3 EPS15 PSMD1 BICC1 C2CD2L MIA3 CCDC86 NECTIN1 LMO7 EARS2 RAB11FIP5 RPS6KC1 RHBDF2 LIG4 KAT6A DSP MEPCE KIAA1143 ODF2 FOXP4 HERC1 CBR1 ZNF592 CHD2 TNS2 CTNNB1 SRSF7 MTMR14 FAT2 ATP8A1 ADH1C SPEN PRICKLE2 MME SEC22B SON TBC1D23 TP53BP1 POM121 HIP1R HP1BP3 HSF1 UBA1 UBE2H GTF3C2 ALDOC EEF2 GYS1 TNS1 CHD1 TACO1 TAF7 SPTAN1 CDC42BPB PRP4K MXRA7 QDPR CENPC SARDH PARD3 STK25 ELL2 NUCB1 FLNA RBCK1 LRPAP1 APBB2 TKT ABL1 ABLIM3 ARHGAP31 NUMA1 CRABP2 CCDC69 CHD4 ZNF318 CDC42EP1 TJP1 CLK3 EPS8L2 JCAD ACADM H2BC18 RIC8A NISCH G3BP1 MAGED2 POU2F3 PNKP PHGDH RAB17 NOL8 CRIP2 FAM13A PRKCB SHANK2 SIPA1L1 LRRFIP1 TRIM3 CEP164 COBLL1 NOMO1 DBN1 PCCA PLEKHF2 WNK1 TPR GLUD1 NEK9 PRKCA EXOSC5 EVPL PALMD STARD8 BCL2L14 PI4KB TRIM24 INPP5D CHD6 FBXL20 RPL27 RBM12 SCML1 DENND4B PKM L3MBTL2 HEXIM2 TCF4 AHCTF1 RAB14 HSPB1 PRAM1 TKFC RPS4Y2 USP47 CLIC1 CCNY ARG1 MTCH2 MAP1A PRCC SND1 PHKA1 RASAL2 NFIX HUWE1 PARD3B BMPR2 DLC1 PKP2 SLC66A2 SULT1A2 MAD1L1 TRAPPC12 KIAA0930 KRIT1 H1-4 OSBPL3 RNPC3 TCP1 COXFA4 HDAC1 MARCKSL1 LSM7 SIN3B SYNRG PCM1 RAF1 FASN PJA2 ABLIM1 ACAD9 ARHGEF16 SUCO RAD23A PLCB4 NHERF1 ENSA DBR1 IFIT1 PGM2 VAMP3 DAAM2 MAP3K1 MS4A1 SUPT6H GAS2L1 USP8 SOD1 TFEB BAZ2A MIER1 REPS1 NCOA2 PALM2AKAP2 UCKL1 CRTC1 ENOX2 MIB2 CHDH ZBTB17 CDK13 HCLS1 FAM110A MCCC1 KANK1 CCSAP PDZK1 COQ9 EPS15L1 TRIL SYNM DCAF15 SSBP3 CWC22 ATRX PHF2 FLOT1 SDK1 SMARCC2 SACK1H CENPA TOP2B CD2AP CAT PPIP5K2 PRRC2B SRSF11 UNC93B1 NFIA NUP88 SHROOM3 PSIP1 LMNB2 LSP1 GPAM LRRN4CL VPS13C PLCD1 PPIL4 HNRNPU MAOA N4BP1 PRMT2IP TRMT1 MAPK8IP3 CDK12 NSD1 ADNP AGL CYFIP1 MX2 ZNF687 TAF9 UTP18 CAPN1 SNTB1 PRPF3 FKBP15 MAP4K4 CAP1 NOL9 EIF2B2 VAPA GAB1 ZMYND8 STON2 RSF1 AGER SYNPO TRIM21 H2BC12 NUCLEOLIN AKAP12 PAK4 CLMN SPRYD3 IWS1 SPHK2 AKAP1 NOTCH2 SEPTIN1 NRBP1 ATP11C UGGT1 MDC1 NCOA3 GPCPD1 MAP3K2 TOX2 SF3B1 SRSF9 GNAI2 CARS1 ARHGEF15 TMBIM1 CYP2E1 LATS1 ICE1 PLXNC1 PAG1 HBZ STRIP1 MCOLN1 VAPB CCT8 ARHGAP27 CDK5RAP2 CALCRL TMPO SLC4A4 HADHA EIF4ENIF1 SVIL ANAPC2 SLC25A13 NUMB LMNA MCRS1 SCAF11 PRPSAP1 VIRMA ALDH3A2 CAST GNG10 SH3GL1 TPM1 NQO1 NEUROG3 DBI SSH2 MYOF SH3BP2 GCK SYBU PLXND1 KTN1 RCN1 PDPK1 AKT1S1 STARD13 SLMAP AMOTL2 HDAC7 SUMO1 NUCB2 PLEC CASS4 GUCY1A1 PML ACSL1 PPP1R7 FAM53C CLTC NOS3 DACH1 PHC3 ATP13A3 GYS2 BACH2 SNTB2 PNN ESAM NKTR PAPOLA RBM33 RPAP1 DCK PWWP2A CALHM5 COG5 GFPT1 GTF2F2 ABCG8 LIMA1 ATXN2L TRIM28 TRIM35 TECR MAP2 ZC3H14 NAF1 ADGRL2 HSD17B12 HNRNPA2B1 MYH10 EPB41L2 SEC31A VCPIP1 IFIT5 SRSF5 ZCCHC8 PDS5B RALY IRF2BP2 NCOR1 PPP6R3 NME2 NEDD4L RNF20 FCHSD2 SF3A1 EIF3B UBR4 ARHGEF6 IFFO1 GTF3C4 ZNF646 CD44 UTP20 GSK3B PTPRA CTNND1 SH3BP5L
